Paper: PMC9386316
Source: Rummagene, which extracts columns of genes from supplementary tables. Genes are given as human symbols even where the study used another organism, and not in the table's order.

Column: fonc-12-946493.nxml--Gene_Symbol
Caption: Figure 1E visually displays the expression level of the 38 genes in GSE98767, while **Table 1**  Detailed data of 38 differential expressed cSCC-PDT-related genesHIST1H2BKERRFI1DUSP6ADMFSTBHLHB2CYR61ADRB2DUSP5HIST2H2AA4EFNB2HIST2H2AA3DNAJB1EGR1GADD45ACXCL1HAS3HERPUD1CCNL1MIR1974LOC100008589CCL20LOC100132564CD14ENC1CD59ATF3IFRD1IRS2BCL6GADD45BC13ORF15HIST3H2AIL6FOSCXCL2DDIT3CLK1
Genes (34): DUSP5, H2AC25, CCNL1, DUSP6, EGR1, CCN1, CXCL2, H2BC12, EFNB2, DNAJB1, BHLHE40, IL6, IRS2, CCL20, ERRFI1, CD14, ADRB2, HAS3, CXCL1, CLK1, DDIT3, H2AC19, GADD45B, GADD45A, CD59, BCL6, ATF3, HERPUD1, ENC1, FOS, IFRD1, FST, ADM, H2AC18
